Paper: PMC5357653
Gene lists read by software from the paper's tables and supplementary files (Rummagene). Names were converted to human gene symbols, whatever the organism studied; row order is not kept.

Column: fpls-08-00357.nxml--Inhibition_100_μM
Caption: tetraterpenoid chain. NCED, a type of CCD, cleaves the 9-cis-epoxycarotenoid ABA precursors at the **1**  Structure of carotenoid cleavage dioxygenase inhibitors and in vitro inhibition efficacy against LeCCD1a and LeNCED1NameD1D2D3D4D5D6D7D8D14D15D12B2
Genes (7): ACKR2, DIO2, DIO3, MAB21L3, PLEKHM1, UBA7, USE1
